Paper: PMC13508346
Source: Rummagene, which extracts columns of genes from supplementary tables. Genes are given as human symbols even where the study used another organism, and not in the table's order.

Column: 13287_2026_5178_MOESM4_ESM.xlsx-UP-geneID
Genes (223): ABCA7, ABI3BP, ABLIM1, ACBD4, ACSS2, ADAMTS14, ADAMTS15, ADAMTSL1, ADAMTSL4, ADGRB2, ADORA1, ADRA1B, AK4, AKAP12, ALDH1B1, ALDOC, ALS2CL, ANO3, APOBEC3G, ASPM, ATG16L2, B4GALT5, BATF3, BCHE, BDKRB2, BRICD5, BST2, BTN3A2, C16orf86, C17orf107, C1orf21, C5orf46, CAMK1G, CAMK2A, CCN4, CDCP1, CDR2, CEMIP, CFHR1, CGNL1, CHST1, CKB, CLIC3, CNTNAP2, COL9A2, COLEC12, CORO2A, CORO6, CPXM1, CPZ, CRABP2, CSDC2, CXorf38, CYB5A, CYS1, DCHS1, DES, DIXDC1, EBF4, EEF1A2, EIF4A2, ELOVL3, EMP2, EPHB2, F11R, FAXDC2, FBLN7, FBXO36, GALNT6, GBP2, GBP4, GCH1, GCNT1, GDPD5, GIPR, GPR155, GPRASP1, GRK3, GSDMB, GSTT2, GUCA1B, H2BC8, HAPLN3, HIP1, HLTF, HSPA2, HSPB7, HSPG2, HTRA3, ICAM5, IFFO2, IFNE, IGF2, IGFBP4, IGFBP5, IL33, IMPA2, IQCN, IRAG1, ITGB3, JPH2, KAZALD1, KCND1, KCND2, KCNJ3, KIAA0513, KIAA1755, KRT7, LAMA5, LASP1NB, LAYN, LDHD, LMOD1, LNX1, LOXL4, LSM11, LXN, MAMSTR, MAOA, MAP3K14, MCTP2, MEGF6, METTL27, MGP, MICAL3, MINAR1, MNMIP1, MTARC2, MTSS1, MX1, MYOCD, NEURL1B, NFE2L3, NHSL2, NIPAL4, NOTCH3, NXPH3, NYAP1, OLFML2B, OPHN1, OSR1, OXTR, PALM, PAPLN, PAQR5, PAQR8, PC, PDE7B, PDLIM1, PDLIM3, PER3, PHYHIP, PIP5KL1, PKD1L1, PLEKHG5, PLK5, PLPPR3, PPFIA4, PPM1J, PPP1R12B, PPP1R14A, PPP1R3G, PRELP, PRRT2, PTGES, PTGIS, PTPRQ, RARB, RARRES1, RARRES2, RASD2, RASL11A, RASSF5, RGS5, ROBO1, S100A4, S1PR5, SALL2, SAXO4, SECTM1, SEMA4G, SFRP1, SHROOM3, SMIM1, SMIM10L2B, SNAI3, SNAP25, SORBS1, SPAG4, SPINT2, SPTBN2, STX11, SUSD2, SYNPO2, SYTL4, TEF, TGFBR3, TGFBR3L, TGM2, THSD7A, TIMP3, TINAGL1, TMEM106B, TMEM178A, TMEM91, TMTC2, TNFAIP2, TNFRSF1B, TRPC1, TSPAN15, TTBK2, UCP2, USP49, VSIR, WDR86, WNT2B, WSB1, ZC3H6, ZKSCAN3, ZMYM3, ZNF404, ZNF467, ZNF510

Column: 13287_2026_5178_MOESM4_ESM.xlsx-DOWN-geneName
Genes (122): ADAT3, ADGRF4, ADM2, ADM5, ALG1, AMDHD2, ANGPTL1, ANK2, ANKRD1, ARMC9, ARMCX5-GPRASP2, ARSL, ATF5, AURKB, B9D2, BMP6, CAMK1D, CAVIN3, CDCA3, CPA4, CTH, CTHRC1, CXCL5, CYTL1, DKK1, DPYSL4, DUS3L, DUSP10, EDA2R, EGR2, EGR3, EIF4EBP1, EPHA3, EXOSC6, FAIM, FAM20A, FLT1, FNDC10, FOXQ1, GDAP1, GFRA1, GNG11, GOT1, GPNMB, HMOX1, HSPA9, IL6, IRX5, ITGA11, KCNE4, KIF20A, KLHDC7B, KRT17, LANCL2, LCP1, LFNG, LGALS9, LINGO2, LRATD2, LRRN3, LY96, MAMLD1, MCOLN1, MEST, MFSD1, MMP15, MSC, MT1E, MT1X, MT2A, MYOZ1, NR4A1, NR4A2, NR4A3, NTM, NUDT14, NUPR1, PDCL3, PDPN, PET117, PSAT1, PSPH, RAB3IL1, RPGR, RRS1, RXFP4, SCG2, SCRG1, SDF2L1, SEC11C, SELPLG, SERPINB8, SGCG, SIK1, SLC1A3, SLC22A15, SLC22A3, SLC25A33, SLC38A6, SLC46A3, SLC7A11, SOX11, ST6GAL2, STX3, SULT1E1, SYBU, SYCE1L, TACC2, TMEM200A, TNFAIP6, TRIB3, TSPAN10, TYRP1, UBE2C, UBXN8, UCN2, UNC5B, WARS1, XRCC4, ZNF195, ZSWIM7, ZWINT

Column: 13287_2026_5178_MOESM4_ESM.xlsx-DOWN-geneID
Genes (122): ADAT3, ADGRF4, ADM2, ADM5, ALG1, AMDHD2, ANGPTL1, ANK2, ANKRD1, ARMC9, ARSL, ATF5, AURKB, B9D2, BMP6, CAMK1D, CAVIN3, CDCA3, CPA4, CTH, CTHRC1, CXCL5, CYTL1, DKK1, DPYSL4, DUS3L, DUSP10, EDA2R, EGR2, EGR3, EIF4EBP1, EPHA3, EXOSC6, FAIM, FAM20A, FLT1, FNDC10, FOXQ1, GDAP1, GFRA1, GNG11, GOT1, GPNMB, HMOX1, HSPA9, IL6, IRX5, ITGA11, KCNE4, KIF20A, KLHDC7B, KRT17, LANCL2, LCP1, LFNG, LGALS9, LINGO2, LOC102724428, LRATD2, LRRN3, LY96, MAMLD1, MCOLN1, MEST, MFSD1, MMP15, MSC, MT1E, MT1X, MT2A, MYOZ1, NR4A1, NR4A2, NR4A3, NTM, NUDT14, NUPR1, PDCL3, PDPN, PET117, PSAT1, PSPH, RAB3IL1, RPGR, RRS1, RXFP4, SCG2, SCRG1, SDF2L1, SEC11C, SELPLG, SERPINB8, SGCG, SIK1, SLC1A3, SLC22A15, SLC22A3, SLC25A33, SLC38A6, SLC46A3, SLC7A11, SOX11, ST6GAL2, STX3, SULT1E1, SYBU, SYCE1L, TACC2, TMEM200A, TNFAIP6, TRIB3, TSPAN10, TYRP1, UBE2C, UBXN8, UCN2, UNC5B, WARS1, XRCC4, ZNF195, ZSWIM7, ZWINT
